Paper: PMC11874739
Source: Rummagene, which extracts columns of genes from supplementary tables. Genes are given as human symbols even where the study used another organism, and not in the table's order.

Column: mmc1.pdf-1-CNOT1
Genes (19): BDP1, CHD4, CTNNB1, DHX15, DYNC1H1, EIF3A, EPRS1, HEATR1, KANSL1, PCBP1, PRPF8, RANBP2, SMG1, SNRNP200, SUPT16H, TCERG1, TPR, UBR4, ZFC3H1

Column: mmc2.xlsx-Supplementary_Table_2-Supplementary_Table_2_The_average_expression_differential_expression_and_other_characteristic_of_ESPs
Genes (394): ABCF1, ACIN1, ACTR2, ALDOA, ALYREF, ANAPC5, ARF4, ARGLU1, ARPC3, ARPC4, ATF4, ATP1A1, ATP2A2, ATP6V1G1, BCLAF1, BDP1, BRD4, BRD8, BTF3, BUB3, CAP1, CCAR1, CCT2, CCT3, CCT6A, CCT8, CDC37, CDC42, CEBPZ, CFL1, CHD4, CHMP3, CHORDC1, CLTC, CMPK1, CNOT1, CNOT2, COPA, COPB1, COPB2, COX17, COX5A, COX5B, COX6C, COX7C, CPSF6, CSNK1A1, CSNK2B, CTNNB1, CYCS, DAD1, DAP3, DDX1, DDX18, DDX21, DDX24, DDX27, DDX39B, DDX46, DDX5, DDX6, DENR, DHX15, DHX36, DKC1, DNM1L, DR1, DYNC1H1, DYNC1I2, DYNLRB1, EEF1A1, EEF1B2, EEF1G, EEF2, EIF1, EIF1AX, EIF2S2, EIF2S3, EIF3A, EIF3B, EIF3D, EIF3E, EIF3H, EIF3I, EIF3L, EIF3M, EIF4A1, EIF4B, EIF4E, EIF4G1, EIF4G2, EIF5, EIF5A, EIF6, EPRS1, ESF1, EWSR1, EXOC1, FAU, FBL, FBLIM1, FNBP4, GAPDH, GGPS1, GNL3, GSPT1, GTPBP4, GUK1, H2AZ1, HEATR1, HMGCS1, HMGN2, HNRNPC, HNRNPH1, HNRNPK, HNRNPL, HNRNPM, HNRNPU, HSP90B1, HSPA5, HSPA9, HSPD1, HSPE1, IARS1, IFITM3, IK, ILF3, IPO7, ISG20L2, KANSL1, KIN, KPNB1, KRT8, LAMTOR4, LARS1, LRPPRC, LSM5, LSM8, LUC7L3, METAP2, MRPL57, MRPS5, MYC, NACA, NARS1, NCKAP1, NDUFA11, NDUFB3, NDUFB4, NDUFB9, NDUFS5, NEDD8, NELFCD, NMT1, NOL8, NOLC1, NOP56, NOP58, NPM1, NSA2, NUCLEOLIN, NUP62, NUTF2, OGT, ORC4, ORC6, PABPC1, PABPN1, PCBP1, PCBP2, PFDN1, PFDN5, PFN1, PKM, PMPCB, PNN, PNPT1, POLR2L, PPA1, PPIA, PPP1CB, PPP1R12A, PPP1R15B, PRELID3B, PRP4K, PRPF38B, PRPF40A, PRPF8, PSMA1, PSMA2, PSMA3, PSMA4, PSMA6, PSMA7, PSMB1, PSMB2, PSMB4, PSMC6, PSMD1, PSMD11, PSMD12, PSMD14, PSMD7, PSMG4, PTBP1, PTCD3, RAC1, RACK1, RAD21, RAN, RANBP2, RARS1, RBBP6, RBM25, RBM28, RBM39, RNMT, RNPS1, ROMO1, RPAP2, RPL10A, RPL11, RPL12, RPL13, RPL13A, RPL14, RPL15, RPL17, RPL18, RPL18A, RPL19, RPL23, RPL23A, RPL24, RPL26, RPL27, RPL27A, RPL28, RPL3, RPL30, RPL31, RPL32, RPL34, RPL35, RPL36, RPL36AL, RPL37, RPL37A, RPL38, RPL4, RPL5, RPL6, RPL7, RPL7A, RPL7L1, RPL8, RPL9, RPLP0, RPLP1, RPLP2, RPN1, RPN2, RPS11, RPS12, RPS13, RPS14, RPS15, RPS15A, RPS16, RPS18, RPS19, RPS2, RPS20, RPS21, RPS23, RPS24, RPS25, RPS27A, RPS28, RPS29, RPS3, RPS4X, RPS5, RPS6, RPS7, RPS8, RPS9, RPSA, RRP15, RSL1D1, RSRC2, SAP18, SBDS, SBNO1, SCD, SCNM1, SEC61G, SEC63, SENP6, SF1, SF3B1, SF3B2, SF3B5, SF3B6, SFPQ, SKP1, SLC25A3, SMARCE1, SMC4, SMC5, SMG1, SNRNP200, SNRPB, SNRPD2, SNRPD3, SNRPE, SNRPF, SNRPG, SNU13, SOD1, SON, SPC25, SPCS2, SRP14, SRP72, SRP9, SRRM1, SRSF10, SRSF11, SRSF2, SRSF3, SRSF6, SRSF7, STRAP, SUGT1, SUMO2, SUPT16H, SYF2, TAF1D, TAF7, TARDBP, TARS1, TBCA, TCERG1, TCP1, TFRC, TMED2, TMEM258, TOMM20, TOP1, TPI1, TPR, TPT1, TRA2B, TRMT112, TRNT1, TUBA1C, TUBB, TXN, U2SURP, UBA1, UBA52, UBC, UBE2D3, UBE2L3, UBE2N, UBL5, UBR4, UPF2, UQCRC1, UQCRC2, UQCRQ, USP7, USP8, VCP, VDAC1, VMP1, VPS35, WDR1, WDR43, WNK1, WTAP, XPO1, XRCC5, XRCC6, XRN2, YBX1, YTHDC1, YY1, ZC3H8, ZFC3H1, ZNF207, ZNG1B, ZNG1E

Column: mmc2.xlsx-Supplementary_Table_5-Unnamed_3
Genes (7): EIF6, HMGCS1, MYC, PFDN1, RAC1, SCD, YBX1

Column: mmc2.xlsx-Supplementary_Table_6-Supplementary_Table_6_TFs_and_its_target_genes_in_CRC_epithelial_cells
Genes (178): ATF1, ATF2, ATF3, ATF4, ATF6, BACH2, BCLAF1, BDP1, BHLHE40, BPTF, BRCA1, BRF1, CBX3, CDX1, CEBPB, CEBPD, CEBPG, CEBPZ, CHD1, CHD2, CREB1, CREB3, CREB3L1, CREB3L2, CREB3L4, CREB5, CREM, CTCF, DDIT3, E2F1, E2F2, E2F3, E2F4, E2F6, E2F7, E2F8, E4F1, EGR1, EHF, ELF1, ELF2, ELF3, ELF4, ELF5, ELK1, ELK3, ELK4, EP300, ETS1, ETS2, ETV3, ETV4, ETV5, ETV6, EZH2, FOS, FOSB, FOSL1, FOSL2, FOXA1, FOXA3, FOXK1, FOXO1, GABPA, GABPB1, GTF2F1, HCFC1, HDAC2, HES2, HMGN3, HNF4A, HOXA3, HOXA7, HOXB13, HTATIP2, IRF2, IRF3, IRF6, IRF9, JUN, JUNB, JUND, KDM5A, KDM5B, KLF11, KLF16, KLF2, KLF3, KLF6, KLF7, MAFF, MAX, MGA, MLXIP, MLXIPL, MXD1, MXI1, MYB, MYBL2, MYC, NELFE, NFAT5, NFE2L1, NFE2L2, NFYA, NR2C2, NR2F6, NRF1, PATZ1, PBX3, PHF8, PKNOX1, POLE3, POLR2A, POLR3A, PPARG, PRDM1, RAD21, RB1, RBBP5, RCOR1, RELA, RELB, REST, RFX2, RREB1, RXRA, SAP30, SETDB1, SF1, SIN3A, SMAD1, SMARCA4, SMARCC2, SOX4, SP2, SP3, SPIB, SREBF1, SREBF2, SRF, STAT1, STAT2, STAT3, STAT5B, SUPT20H, SUZ12, TAF1, TAF7, TBL1XR1, TCF3, TCF7L2, TEAD3, TF, TFDP1, TFDP2, TFE3, THRB, TP53, TRIM28, USF2, XBP1, XRCC4, YY1, ZBTB20, ZBTB7A, ZBTB7B, ZFX, ZFY, ZMIZ1, ZNF148, ZNF398, ZNF471, ZNF592, ZNF718, ZNF76, ZNF84, ZNF91

Column: mmc2.xlsx-Supplementary_Table_8-Unnamed_3
Genes (105): ANXA1, APP, AXL, C5AR1, CCL4, CCR6, CD44, CD46, CD47, CD55, CD74, CD8A, CD99, CDH1, CEACAM1, CEACAM5, CEACAM6, COL10A1, COL11A1, COL12A1, COL13A1, COL14A1, COL15A1, COL16A1, COL17A1, COL18A1, COL1A1, COL1A2, COL27A1, COL3A1, COL4A1, COL4A2, COL5A1, COL5A2, COL5A3, COL6A1, COL6A2, COL6A3, COL7A1, COL8A1, COL8A2, COPA, CSF1, CXADR, CXCL1, CXCL8, CXCR3, CXCR6, DSC2, EFNA1, EFNA3, EFNB2, EPHA2, EPHA4, EPHB2, EPHB3, EPHB4, ERBB3, FAM3C, FGF7, FGFR4, FN1, FPR3, HLA-C, HLA-DPA1, HLA-F, ICAM1, IFNG, IGF1, IGF2, IL13, JAG1, LAMC1, LAMP1, LEFTY1, LGALS9, LTBR, MDK, MERTK, MIF, NCR3, NOTCH1, NRG1, NRP1, NRP2, NTRK1, PDCD1, PDGFA, PGRMC2, PLA2G2A, PLAUR, PLXNB2, SELE, SELP, SIRPA, SPP1, TFRC, TNF, TNFRSF10B, TNFRSF1A, TNFRSF1B, TNFSF10, TNFSF12, VEGFA, WNT5A

Column: mmc2.xlsx-Supplementary_Table_8-Unnamed_6
Genes (80): ACKR1, ADGRE5, AIMP1, APP, AREG, BAG6, CCL20, CCL4L2, CD209, CD24, CD44, CD47, CEACAM1, CEACAM5, CEACAM6, CLEC2D, COPA, CRIPTO, CXCL16, DAG1, DSG2, EFNA3, EFNB1, EFNB2, EPHA2, EPHA4, EPHB2, EPHB3, EPHB4, FAM3C, FGFR4, FLT1, FPR2, FPR3, GAL, GAS6, GLG1, GPI, GRN, HAVCR2, HBEGF, HEBP1, IGF1R, IGF2R, JAG1, KDR, KLRG1, LILRB2, LRP1, LSR, LTB, MET, MIF, MRC2, NAMPT, NOTCH2, NOTCH3, NOTCH4, NRG1, P2RY6, PDGFRA, PILRA, PTN, PTPRK, RPS19, SELE, SEMA4C, SEMA4D, SIRPG, SLC1A5, SLC7A1, SORL1, TMEM219, TNFRSF10D, TNFRSF12A, TNFRSF14, TNFRSF1A, TNFSF10, TNFSF13B, VEGFA

Column: mmc2.xlsx-Supplementary_Table_9-Supplementary_Table_9_Integration_of_CRC_WCN-TEC_TF_regulatory_network_and_CCN
Genes (354): ABCF1, ACTR2, ALDOA, ALYREF, ANAPC5, ARF4, ARGLU1, ARPC3, ARPC4, ATF4, ATP1A1, ATP2A2, ATP6V1G1, BCLAF1, BDP1, BRD4, BTF3, CAP1, CCT2, CCT3, CCT6A, CCT8, CDC37, CDC42, CEBPZ, CFL1, CHORDC1, CLTC, CMPK1, CNOT2, COPA, COPB1, COPB2, COX17, COX5A, COX5B, COX6C, COX7C, CPSF6, CSNK1A1, CSNK2B, CTNNB1, CYCS, DAD1, DDX1, DDX24, DDX39B, DDX46, DDX5, DDX6, DENR, DHX15, DKC1, DNM1L, DR1, DYNC1H1, DYNC1I2, DYNLRB1, EEF1A1, EEF1B2, EEF1G, EEF2, EIF1, EIF1AX, EIF2S2, EIF2S3, EIF3A, EIF3B, EIF3D, EIF3E, EIF3H, EIF3I, EIF3L, EIF3M, EIF4A1, EIF4B, EIF4E, EIF4G1, EIF4G2, EIF5, EIF5A, EIF6, EPRS1, ESF1, EWSR1, EXOC1, FAU, FNBP4, GAPDH, GSPT1, GTPBP4, GUK1, H2AZ1, HEATR1, HMGCS1, HMGN2, HNRNPC, HNRNPH1, HNRNPK, HNRNPL, HNRNPM, HNRNPU, HSP90B1, HSPA5, HSPA9, HSPD1, HSPE1, IARS1, IFITM3, IK, ILF3, KANSL1, KPNB1, KRT8, LAMTOR4, LARS1, LRPPRC, LSM5, LUC7L3, MRPL57, MYC, NACA, NARS1, NDUFA11, NDUFB3, NDUFB4, NDUFB9, NDUFS5, NEDD8, NELFCD, NMT1, NOL8, NOLC1, NOP56, NOP58, NPM1, NSA2, NUCLEOLIN, NUP62, NUTF2, OGT, ORC4, ORC6, PABPC1, PABPN1, PCBP1, PCBP2, PFDN1, PFDN5, PFN1, PKM, PMPCB, PNN, PPA1, PPIA, PPP1CB, PPP1R12A, PPP1R15B, PRELID3B, PRP4K, PRPF38B, PRPF40A, PRPF8, PSMA1, PSMA2, PSMA3, PSMA4, PSMA6, PSMA7, PSMB1, PSMB2, PSMB4, PSMD1, PSMD11, PSMD12, PSMD7, PSMG4, PTBP1, PTCD3, RAC1, RACK1, RAD21, RAN, RANBP2, RARS1, RBM25, RBM39, RNMT, RNPS1, ROMO1, RPAP2, RPL10A, RPL11, RPL12, RPL13, RPL13A, RPL14, RPL15, RPL17, RPL18, RPL18A, RPL19, RPL23, RPL23A, RPL24, RPL26, RPL27, RPL27A, RPL28, RPL3, RPL30, RPL31, RPL32, RPL34, RPL35, RPL36, RPL36AL, RPL37, RPL37A, RPL38, RPL4, RPL5, RPL6, RPL7, RPL7A, RPL7L1, RPL8, RPL9, RPLP0, RPLP1, RPLP2, RPN1, RPN2, RPS11, RPS12, RPS13, RPS14, RPS15, RPS15A, RPS16, RPS18, RPS19, RPS2, RPS20, RPS21, RPS23, RPS24, RPS25, RPS27A, RPS28, RPS29, RPS3, RPS4X, RPS5, RPS6, RPS7, RPS8, RPS9, RPSA, RRP15, RSL1D1, RSRC2, SAP18, SBDS, SCD, SCNM1, SEC61G, SEC63, SENP6, SF1, SF3B1, SF3B2, SF3B5, SF3B6, SFPQ, SKP1, SLC25A3, SMARCE1, SMG1, SNRNP200, SNRPB, SNRPD2, SNRPE, SNRPF, SNRPG, SNU13, SOD1, SON, SPC25, SPCS2, SRP14, SRP72, SRP9, SRSF10, SRSF11, SRSF2, SRSF3, SRSF6, SRSF7, STRAP, SUGT1, SUMO2, SYF2, TAF1D, TAF7, TARDBP, TBCA, TCERG1, TCP1, TFRC, TMED2, TMEM258, TOMM20, TOP1, TPI1, TPR, TPT1, TRA2B, TRMT112, TRNT1, TUBA1C, TXN, U2SURP, UBA1, UBA52, UBC, UBE2L3, UBE2N, UBL5, UBR4, UPF2, UQCRC2, UQCRQ, USP7, USP8, VCP, VDAC1, VMP1, VPS35, WDR1, WDR43, WNK1, WTAP, XPO1, XRCC5, XRCC6, XRN2, YBX1, YTHDC1, YY1, ZFC3H1, ZNF207, ZNG1B, ZNG1E

Column: mmc2.xlsx-Supplementary_Table_9-Unnamed_1
Genes (84): ADGRE5, AIMP1, APP, AREG, BAG6, CCL20, CD44, CD46, CD47, CD55, CDH1, CEACAM1, CEACAM5, CEACAM6, COL17A1, COPA, CXADR, CXCL1, CXCL16, CXCL8, DSC2, DSG2, EFNA1, EFNB1, EFNB2, EPHA2, EPHB2, EPHB3, ERBB3, FAM3C, FGFR4, GAL, GAS6, GLG1, GPI, GRN, HBEGF, HEBP1, IFNGR1, IGF2, ITGA1, ITGA10, ITGA2, ITGA3, ITGA4, ITGA5, ITGA6, ITGA7, ITGA9, ITGAL, ITGAM, ITGAV, ITGB1, ITGB1BP1, ITGB2, ITGB3BP, ITGB4, ITGB5, ITGB6, ITGB8, JAG1, LAMP1, LEFTY1, LGALS9, LSR, LTBR, MDK, MET, MIF, NAMPT, PDGFA, PLA2G2A, PLXNB2, PTPRK, RPS19, SLC1A5, SLC7A1, SORL1, TFRC, TMEM219, TNFRSF10B, TNFRSF12A, TNFRSF1A, VEGFA
